Paper: PMC11981919
Gene lists read by software from the paper's tables and supplementary files (Rummagene). Names were converted to human gene symbols, whatever the organism studied; row order is not kept.

Column: 41586_2025_8708_MOESM1_ESM.xlsx-Supplementary_Table_5_-_SVs-Fragile_site
Genes (9): CCSER1 MACROD2 IMMP2L PDE4D RBFOX1 FHIT PTPRD DIAPH2 WWOX

Column: 41586_2025_8708_MOESM1_ESM.xlsx-Supplementary_Table_6_-_Drivers-Gene
Genes (61): BLM PTPRT MAP2K1 KDM6A SETD2 BRCA1 MSH2 CCND1 SF3B1 EP300 LIPF BRCA2 KMT2C VHL MBD6 EEF1A1 CBL KMT2D CDK12 SMARCA4 ATM PRKAR1A KRAS SDHD WT1 ATR LATS1 BCOR HLA-A MTOR TP53 DNMT3A ERCC5 CIC DDX3X SOCS1 KLF4 SPEN NOTCH1 TCF7L2 ARID1B CTNNB1 DAXX MED12 APC RB1 RAD51B TENT5C CTCF ARID1A HLA-B AXIN2 FBXW7 CUX1 PPM1D ATRX BRAF ERBB3 ARID2 TET2 CREBBP

Column: 41586_2025_8708_MOESM1_ESM.xlsx-Supplementary_Table_7_-_Panel-Gene_name
Genes (321): RNF43 ELF3 SETBP1 ERBB3 RPL5 NOTCH4 GNAS ERCC2 POT1 MYC SMAD2 KMT2C TFR2 PRKAR1A CASP8 ALK FGFR2 GAGE12J EPHA2 PIK3R1 GATA1 PREX2 ALB COL2A1 CDKN2B APC KEAP1 CDK12 FOXQ1 JAK2 GNA11 FOXP1 MET ATRX RBM10 KMT2B GNA13 FOXL2 SERPINA1 H2BC5 PLCG1 CARD11 IKZF1 ATP1A1 POLE SMTNL2 PALB2 RPS6KA3 KDR DDR2 TP53 GNAQ TNFAIP3 FLT3 EZH2 ETNK1 ACVR2A RPL22 SOCS1 CDKN1A HNF1A PPP2R1A SFTPA1 SOX2 KCNJ5 ABL1 ARHGAP35 EIF1AX NOTCH3 RHBDF2 IL7R RB1 ERRFI1 DAXX ERG RUNX1 WT1 CREBBP HOXB3 NFKBIE JAK1 VHL SLC40A1 GPS2 TENT5C FTH1 AR KIT RAC2 RET CCNQ RAC1 H3-3B HRAS PDYN NOTCH2 FAT1 FLT1 TMEM170A XPO1 MYCN CUX1 NSD1 B2M IRF4 CDKN1B CXCR4 XIRP2 SMARCB1 RHOA ESR1 CDKN2C TBX3 DICER1 CTNNB1 NQO1 CPA2 SUFU TRAF7 TBL1XR1 KLF4 PRKACA EEF1A1 TGIF1 KRAS TET2 PTCH1 CDK6 ERBB2 ATM ROBO2 SFTPC JAK3 IKBKB CBL NPM1 EPS15 MLH1 VCF1 CYLD FOXA2 BRCA2 HJV TEK U2AF1 FGFR3 LRP1B AMER1 CDK4 ZNF750 CALR STAG2 CIC H3C2 IDH1 RAD21 EGFR MAP2K7 NOTCH1 ATP1B1 AKT1 MPL EML4 ZFP36L1 CMTR2 RASA1 IGF1R CBLB XBP1 STAT5B ATP7B HGF TSHR ASXL1 CDH1 PHOX2B CSF3R NTRK3 ATP2B3 PAX5 TSC1 SF3B1 CTNNA1 H3-3A KDM5C MYD88 KDM6A FOXA1 CBFB RHOB MSH6 PTPN3 RIT1 FAT2 MGA TYRO3 ZRSR2 CACNA1D CCNE1 EP300 GATA3 PTEN GJA1 GRIN2A SPOP MAX MAP2K1 QKI IL6ST SRC CIB3 PIK3R3 FBXW7 CRLF2 SRSF2 BIRC3 VEGFA NF2 PRDM1 FLT4 CDKN2A POU2AF1 TCF7L2 SETD2 ACVR1B CCND1 ARID2 PPM1D ATP2A2 ZFHX3 FUBP1 TG TERT TGFBR2 TSC2 TMEM51 RREB1 AJUBA HLA-C SLC10A1 CD79A MAP2K2 PCLO FTL NCOR1 BCOR NRAS HFE ARID5B NFE2L2 SH2B3 SMO MTOR SPEN PPP6C PBRM1 CNOT3 KLF5 TP63 TNFRSF14 SFTPB GATA4 KMT2D NF1 SMARCA4 CEBPA FOSL2 PTPN11 MSH2 CD79B HAMP IDH2 NT5C2 MYOD1 CUL3 TENM1 PCMTD1 HLA-A CFH BAP1 IRF2 SMAD4 KMT2A DNM2 ATR ACVR1 MAP2K4 CDC73 PHF6 STAT3 BRCA1 CTCF HLA-B FGFR1 ARID1B PIK3CA DNMT3A CD58 IL6R PDGFRA MAP3K1 DDX3X IGSF3 AXIN1 RPL10 ARID1A AXIN2 MED12 KLF6 SMC3 PTPRB CSF1R FBXO11 UBR5 STK11 LIPF BRAF SOX9 GATA2 NKX2-1 MEN1
